Paper: PMC5793992
Source: Rummagene, which extracts columns of genes from supplementary tables. Genes are given as human symbols even where the study used another organism, and not in the table's order.

Column: v1.xml-Table_1-Protein
Genes (10): BTK, IKBKG, IRAK4, JAK2, JAK3, TBK1, TRAF3IP2, TYK2, XIAP, ZAP70

Column: v1.xml-Table_2-Protein
Genes (5): ALPK1, IRAK1, SIK2, TNFAIP3, TOLLIP
